Paper: PMC8803426
Source: Rummagene, which extracts columns of genes from supplementary tables. Genes are given as human symbols even where the study used another organism, and not in the table's order.

Column: JO2022-1706716.nxml--Symbol
Caption: COM-related genes included TNF, IL-1RN, IL-6, IL-1β, IL-10, IFNG, NLRP3, CYBB, TERT, and TNFSF11 (**Table 3**)  Chronic osteomyelitis-related genesTNFIL-1RNIL-6IL-1BIL-10IFNGNLRP3CYBBTERTTNFSF11
Genes (9): TNF CYBB TERT IL10 NLRP3 IL6 IL1RN TNFSF11 IFNG
